Gene lists read by software from the paper's tables and supplementary files (Rummagene). Names were converted to human gene symbols, whatever the organism studied; row order is not kept.

Genes (210): ABCC5, ACADL, ACER2, ACKR4, ADGRG2, ADH1C, AKR1B10, AKR1B15, AKR1C1, AKR1C2, AKR1C3, AKR7A3, ALDH2, ALKAL2, AMTN, ANG, ANGPTL3, ANXA10, APOBEC2, AQP4, ARHGEF28, ASB11, ATP4A, ATP4B, ATP9B, B3GAT1, B4GALNT2, B4GALNT3, BCAS1, BMP6, C16orf89, C17orf107, C6orf58, CA2, CACFD1, CAMK2D, CAPN13, CAPN9, CBLIF, CCDC32, CCKAR, CCNDBP1, CHAD, CHMP6, CKM, CLCNKA, CLIC6, CLUL1, CPB1, CRPPA, CXCL14, CXCL17, CYB5R1, CYSTM1, DCHS2, DDX60, DEPTOR, DGKD, DHRS7, DNAJB9, EEIG1, EIF2AK3, ENAM, ENHO, EPN3, ERLN, ESRRB, ESRRG, ETNPPL, FA2H, FAHD2B, FAM177B, FAM20A, FAM241A, FAM3B, FAM3D, FBP2, FBXL13, FKBP11, FRMD1, FSIP2, FUT9, GADD45A, GALNT12, GAST, GCNT4, GHRL, GKN1, GKN2, GLUL, GPRC5C, GRIA4, HDC, HHIP, HPCAL1, HPGD, HRH2, ID3, INSC, ISG20, KCNE2, KCNJ15, KCNJ16, KLF2, KLF4, KLHDC8A, LDHD, LGALS9B, LGALS9C, LHFPL7, LIPF, MED11, MPC1, MRAP2, MT1E, MT1F, MT1G, MT1M, MYRIP, NDST3, NKX2-3, NKX6-2, NPAS1, NRG4, NUDT22, OASL, OCEL1, OTUD1, PDE4C, PDGFD, PDIA2, PDILT, PGA3, PGA4, PGA5, PGAP4, PGC, PIERCE2, PKIB, PLA2G10, PLAC8, PLLP, PM20D1, PRADC1, PRDM16, PSAPL1, PSCA, PTGDR2, PXMP2, RAB27A, RDH12, REP15, RNASE1, RNASE4, SCGB2A1, SCNN1G, SERTAD1, SGK1, SGSM3, SH3BGRL2, SIDT2, SIGLEC11, SLC26A7, SLC44A2, SLC49A3, SLC5A5, SLC60A1, SLC7A8, SLC9A1, SLC9A4, SOSTDC1, SOX21, SPAG4, SPATA6, SPINK2, SPTSSB, SSR4, STX12, STX5, STYK1, SUCLG2, SYT16, SYTL2, SYTL5, TCEA3, TCIM, TCN1, TENT5A, TFF1, TFF2, TMEM238L, TMEM38A, TMT1A, TRIM50, TRIM73, TXNDC11, UAP1, UBL3, UGCG, UGT2B15, UMAD1, UPK1B, VILL, VPS37C, VSIG1, VSIG2, XKR8, XYLT2, YIPF1, ZDHHC3
Column: ijms-19-03881-s001.xlsx-Table_S3-ENSEMBL
Caption: Click here for additional data file

Genes (209): ABCC5, ACADL, ACER2, ACKR4, ADGRG2, ADH1C, AKR1B10, AKR1B15, AKR1C1, AKR1C2, AKR1C3, AKR7A3, ALDH2, ALKAL2, AMTN, ANG, ANGPTL3, ANXA10, APOBEC2, AQP4, ARHGEF28, ASB11, ATP4A, ATP4B, ATP9B, B3GAT1, B4GALNT2, B4GALNT3, BCAS1, BMP6, C16orf89, C17orf107, C6orf58, CA2, CACFD1, CAMK2D, CAPN13, CAPN9, CCDC32, CCKAR, CCNDBP1, CHAD, CHMP6, CKM, CLCNKA, CLIC6, CLUL1, CPB1, CRPPA, CXCL14, CXCL17, CYB5R1, CYSTM1, DCHS2, DDX60, DEPTOR, DGKD, DHRS7, DNAJB9, EEIG1, EIF2AK3, ENAM, ENHO, EPN3, ERLN, ESRRB, ESRRG, ETNPPL, FA2H, FAHD2B, FAM177B, FAM20A, FAM241A, FAM3B, FAM3D, FBP2, FBXL13, FKBP11, FRMD1, FSIP2, FUT9, GADD45A, GALNT12, GAST, GCNT4, GHRL, GKN1, GKN2, GLUL, GPRC5C, GRIA4, HDC, HHIP, HPCAL1, HPGD, HRH2, ID3, INSC, ISG20, KCNE2, KCNJ15, KCNJ16, KLF2, KLF4, KLHDC8A, LDHD, LGALS9B, LGALS9C, LHFPL7, LIPF, MED11, MPC1, MRAP2, MT1E, MT1F, MT1G, MT1M, MYRIP, NDST3, NKX2-3, NKX6-2, NPAS1, NRG4, NUDT22, OASL, OCEL1, OTUD1, PDE4C, PDGFD, PDIA2, PDILT, PGA3, PGA4, PGA5, PGAP4, PGC, PIERCE2, PKIB, PLA2G10, PLAC8, PLLP, PM20D1, PRADC1, PRDM16, PSAPL1, PSCA, PTGDR2, PXMP2, RAB27A, RDH12, REP15, RNASE1, RNASE4, SCGB2A1, SCNN1G, SERTAD1, SGK1, SGSM3, SH3BGRL2, SIDT2, SIGLEC11, SLC26A7, SLC44A2, SLC49A3, SLC5A5, SLC60A1, SLC7A8, SLC9A1, SLC9A4, SOSTDC1, SOX21, SPAG4, SPATA6, SPINK2, SPTSSB, SSR4, STX12, STX5, STYK1, SUCLG2, SYT16, SYTL2, SYTL5, TCEA3, TCIM, TCN1, TENT5A, TFF1, TFF2, TMEM238L, TMEM38A, TMT1A, TRIM50, TRIM73, TXNDC11, UAP1, UBL3, UGCG, UGT2B15, UMAD1, UPK1B, VILL, VPS37C, VSIG1, VSIG2, XKR8, XYLT2, YIPF1, ZDHHC3
Column: ijms-19-03881-s001.xlsx-Table_S3-SYMBOL
Caption: Click here for additional data file

Paper: PMC6321575
